Paper: PMC3745425
Source: Rummagene, which extracts columns of genes from supplementary tables. Genes are given as human symbols even where the study used another organism, and not in the table's order.

Column: pone.0071816.s001.doc-0-Symbol
Caption: in the R package limma in Bioconductor [19], [20]. DE declarations are summarized in **Table S1**  Differential expression gene list in NSCLC H1299 cells transfected with SIX3 (S) vs. CTRL (C). (DOC)  Click here for additional data file
Genes (200): TLCD1 TDO2 IRF1 TMEM205 MRPL43 SGO1 ZBED1 CSTF2T CCL20 HERC6 GSDMC SCO2 TRANK1 IFITM3 INSL4 SAMD9 IGFL2 SMPDL3B AOPEP NQO1 IFIH1 TCTN1 TLR3 DNAJC19 KYNU PON3 RFPL2 IFI44 PRY2 MAGI2 TTC8 PIK3R3 IFI44L ZFY TFPI2 CTSS SOD2 IL27RA BMERB1 ISG20 IFITM2 ZC3HAV1 TGFB3 BATF3 TNFRSF19 PCDH7 PTGS2 ZFTRAF1 APOL1 CXCL10 RERG C1orf56 MAP3K8 FBXO31 OASL CXCL16 TNFSF10 SMC1B GRAMD1B APOL6 ZNF718 AGGF1 CHST15 ZC4H2 TSNAXIP1 SP110 UCP3 AHRR OAS1 TMTC2 MRRF NREP TMEM165 TBCEL MEGF6 SIDT1 FBXW10B NAT1 PARP9 KIAA0319 ERF IFNL1 SPRR1A FOXG1 MYC TBX2 FBXW10 ID4 EPHA5 COLEC11 ZDHHC11 H2AC20 BRME1 CEACAM3 TICRR CEACAM5 H2AJ DCAF8 RAB7B GRB14 PARP12 APOL3 IFIT2 TIGD5 HBB S100P TAP1 DTNA E2F2 LRRC27 APOL4 RSPH1 ZNF594 MATN2 SETD6 TPP1 GBP3 TRPV1 ZFX BAG1 CEACAM1 NR4A2 DTX3L FZD4 CCL5 CXCL3 IFI27 PON2 ACCS ADGRF1 ZC3H7B DMKN PTP4A1 GINS3 OBSL1 PTPRM ZNF789 IFIT5 BAMBI OGFOD1 ACOX2 RNF43 C11orf71 FOXC1 APOL2 IFIT3 OSGEP EPAS1 KCTD1 GLUL AQP3 CBR3 NMI FAM110B RNASET2 SLC61A1 HTR3A ZFHX2 TRIM14 IFI6 GBA1 SLC15A3 SAMD9L METTL25 NKX2-1 TRIM21 IFI16 BCO1 PLCG2 PDE4D MYO5C LAT ARRDC2 GCNT3 PARP14 KITLG RIGI NAB2 AXIN2 ID3 FLRT3 SLC25A45 FOXA1 CAST RTL6 HERC5 PALMD DHFR2 ISG15 CEACAM6 SCLY CEACAM7 KRT7 DNAAF4 CXCL2 CCDC102A TEX36 SLC6A14 PLEKHA4 IFIT1
